Paper: PMC8059806 (part 20 of 52)
Gene lists read by software from the paper's tables and supplementary files (Rummagene). Names were converted to human gene symbols, whatever the organism studied; row order is not kept.

Column: pone.0249406.s001.xlsx-2285c-Unnamed_1
Genes (1553): AACS, ABCA4, ABCA9, ABCB8, ABCD4, ABCE1, ABHD14B, ABHD17C, ABITRAM, ABR, ACBD3, ACER1, ACER3, ACOT11, ACSBG1, ACSS3, ACTR2, ADAMTS2, ADCK1, ADCY7, ADIPOQ, ADK, ADORA1, ADPGK, ADPRS, AFAP1L2, AHCTF1, AHCY, AHCYL1, AHCYL2, AK3, AK4, AKIRIN1, AKIRIN2, ALDH18A1, ALG10, ALG11, ALG6, ALKBH1, ALOX12, AMIGO1, AMN1, AMPD2, ANAPC13, ANGEL2, ANGPTL4, ANHX, ANK3, ANKH, ANKRD13A, ANKRD17, ANKRD40, ANKRD54, ANKRD6, ANXA4, AP1S1, AP3S2, APEX1, AQP4, AQP8, ARCN1, ARFGEF1, ARHGAP30, ARHGEF25, ARHGEF28, ARL16, ARPC2, ARRDC2, ART1, ASAP1, ASB7, ASB8, ASGR1, ATAD1, ATAT1, ATF1, ATG13, ATG14, ATG4C, ATP1A2, ATP1B4, ATP5F1D, ATP6AP1, ATP6AP2, ATP6V0A2, ATP6V1A, ATP6V1D, ATP9B, ATXN7L3, AXL, AZIN1, B4GALT1, B4GALT6, B4GALT7, BAALC, BACH2, BAG2, BAG4, BANF2, BBS2, BBS9, BCAS1, BCL2L13, BCL2L14, BCL2L2, BEST1, BIN2, BLOC1S2, BNIP3L, BORA, BORCS5, BORCS8, BPTF, BRF2, BTBD6, BTC, BUB1, C1QTNF3, C1QTNF6, C3AR1, C4A, C6orf89, CA5B, CAB39, CACNB3, CALCRL, CAMTA1, CAND1, CAPN8, CAPZA1, CARMIL1, CARNS1, CASR, CAST, CAT, CAV1, CAVIN1, CAVIN2, CBR4, CCAR2, CCDC116, CCDC117, CCDC127, CCDC152, CCDC17, CCDC32, CCDC43, CCDC62, CCDC69, CCDC91, CCDC97, CCL22, CCL24, CCL25, CCN2, CCNA1, CCNB1IP1, CCNC, CCNG2, CCNH, CCNL1, CCSAP, CCSER1, CCT3, CD14, CD274, CD300LG, CD302, CD46, CD47, CD58, CD63, CD86, CD99, CDA, CDC25C, CDC40, CDC42BPG, CDC42SE1, CDC42SE2, CDC73, CDCA7, CDH2, CDK3, CDKN2B, CDNF, CDO1, CDYL, CENPO, CEP72, CERS3, CERS5, CES4A, CFAP45, CFAP58, CHCHD4, CHD2, CHD3, CHKB, CHMP3, CHMP4B, CHMP4C, CHMP7, CHN2, CHRDL1, CHRM4, CHST1, CHST2, CHTF8, CIAO1, CIAPIN1, CIPC, CIRBP, CLASP1, CLCN7, CLDN11, CLDN12, CLDN4, CLHC1, CLIP1, CLN3, CLUL1, CLYBL, CMC1, CMPK1, CMTM4, CMTM6, CNDP2, CNEP1R1, CNGA3, CNIH1, CNKSR3, CNNM3, CNOT6L, CNOT7, CNOT9, COA3, COG5, COL11A1, COL15A1, COL23A1, COL4A1, COL6A3, COL8A1, COL9A1, COLGALT1, COMMD10, COMMD2, COMMD7, COMMD9, COPS7B, COPS8, COQ8A, CORO1B, COX10, COX16, CPEB3, CPEB4, CPLX3, CPM, CPNE3, CRCP, CREB3L2, CREBRF, CREBZF, CRISPLD1, CRISPLD2, CRK, CRMP1, CS, CSDC2, CSE1L, CSF1R, CSN3, CSNK1D, CSNK1G1, CSNK1G3, CSTF1, CTC1, CTDSP1, CTDSP2, CTH, CTNND1, CUX2, CX3CR1, CXCL14, CXCR6, CYB561, CYBB, CYP2C19, CYP3A5, CYP4V2, CYP7A1, CYSTM1, CYTH4, DAB2, DAGLB, DAZL, DBT, DCLK1, DCN, DCP1A, DCTD, DDAH1, DDHD1, DDIT4L, DDN, DDX19A, DDX20, DDX6, DEK, DELE1, DENND10, DENND1A, DENND2C, DFFB, DHCR24, DHX40, DIAPH3, DIP2B, DIS3L, DLD, DLG3, DMBT1, DMD, DMP1, DMTF1, DMTN, DNAAF10, DNAH5, DNAI1, DNAJA3, DNAJB1, DNAJC11, DNAJC16, DNAJC18, DNAJC22, DNAJC27, DNAJC6, DNAL1, DNTT, DOP1A, DPAGT1, DPH2, DPH5, DPM2, DPYSL4, DPYSL5, DR1, DSC1, DSCC1, DSG1, DTNA, DTX1, DUS4L, DUSP1, DUSP10, DUSP18, DUSP3, DYNLRB1, DYNLT3, E2F4, EAPP, EBP, EEF1A1, EEF1AKMT3, EEF2, EFCAB6, EFNA3, EFNB1, EFR3A, EGLN2, EI24, EIF2A, EIF2B2, EIF2S2, EIF3B, EIF4A1, EIF4EBP2, EIF5, ELK1, ELMO1, ELMOD1, ELMOD2, ELOVL5, EML4, EMX2, ENSA, EOGT, EPB41L3, EPB41L5, EPHA4, EPHX3, EPM2A, ERAP2, ERCC6L2, ERGIC1, ERP29, ESM1, ESRP2, ETFRF1, ETV5, EXO5, EXOC3, EXOC5, EXTL1, EZH1, F11, F11R, F13A1, FADS1, FAM117B, FAM124B, FAM135B, FAM13A, FAM161A, FAM168B, FAM199X, FAM3A, FARSA, FAS, FBXL12, FBXO10, FBXO7, FEM1A, FEM1C, FERMT1, FGF11, FGF2, FGGY, FGR, FHL3, FITM2, FKBP14, FKBP5, FKRP, FLCN, FLRT3, FMO2, FMR1, FNBP1L, FOLH1, FOXI1, FOXJ2, FOXO4, FOXRED1, FOXS1, FSD1L, FSHB, FSHR, FSTL1, FTSJ1, FUT1, FXYD3, FXYD6, FZD6, GAB1, GABBR1, GABRB3, GAL, GAL3ST3, GALNT11, GALNT16, GALNT17, GALNT18, GALNT6, GANAB, GAPVD1, GART, GASK1B, GATA2, GATA4, GATA5, GBA2, GCA, GCNT1, GDI2, GDPD5, GEMIN5, GFER, GFRA3, GGA2, GGA3, GGCX, GGT7, GHRHR, GINS3, GINS4, GJB3, GJB4, GJC3, GLRX5, GLUD1, GLUL, GMFB, GMIP, GML, GNAI1, GNB2, GNB5, GNG4, GNG7, GNRH1, GOLGA7, GOLGB1, GOLM2, GORASP2, GPAM, GPANK1, GPD1L, GPHN, GPN1, GPT2, GRAMD1C, GRAP, GRHL1, GSS, GSTT1, GTF2F2, GTF2H1, GTF3C1, GUCA1B, GUCY1B1, GYPB, GYPC, GYS1, GZMA, H1-4, H2BC21, HAAO, HACD3, HACE1, HAL, HAPLN3, HARBI1, HARS2, HAVCR2, HCFC2, HDDC3, HDGFL1, HEATR3, HECTD3, HEG1, HELLS, HEMK1, HEPACAM2, HERC3, HERPUD2, HES2, HES6, HEXIM1, HEY2, HEYL, HHEX, HIGD2A, HINT1, HKDC1, HMGB1, HMGCR, HMGN4, HNRNPA1, HNRNPA3, HNRNPDL, HOMER1, HOMER2, HORMAD1, HOXA10, HOXA4, HOXA9, HR, HRK, HSBP1, HSD17B11, HSPA4, HSPG2, HTATIP2, HTR2A, IDH3B, IER3IP1, IFI35, IFT38, IGF2BP1, IGFBPL1, IKZF2, IL10RB, IL12RB1, IL17F, IL1RAP, IL2RA, IL3, IL4R, ILDR2, IMMT, IMPA1, IMPA2, IMPDH1, ING2, INKA2, INPP5K, INTS4, INTS6, IPO8, IQCC, IRAG1, IRAK1, IRAK4, IRF5, IRX5, ISCU, ISX, ITCH, ITGA1, ITGA4, ITGA6, ITGA8, ITGB1, ITGB2, ITPKC, ITPR1, IVD, IYD, JAG1, JARID2, JKAMP, JPT1, JUP, KATNAL1, KCNC1, KCNE4, KCNJ10, KCNJ2, KCNMB1, KCNMB4, KCNN4, KCTD10, KCTD17, KCTD18, KCTD20, KCTD7, KCTD9, KIAA0753, KIAA1549, KIF20A, KIF3B, KIFAP3, KIT, KLF15, KLHL12, KLHL18, KLHL2, KLHL21, KLHL28, KMT5A, KNG1, KRAS, KRIT1, KRR1, KRT222, KRT26, KRT33A, KRT34, KRT35, KRT79, KRT80, KRT82, KRT85, KRTAP10-8, KRTAP12-2, LAMA1, LAMP2, LAMTOR3, LAMTOR5, LANCL2, LAPTM5, LASP1, LAT, LATS2, LCORL, LCTL, LDLR, LEPROT, LGI2, LHFPL2, LHFPL4, LHPP, LHX3, LHX9, LIF, LIX1, LMBR1, LNP1, LNX2, LONRF1, LOX, LPAR2, LPCAT2, LRATD1, LRATD2, LRRC10, LRRC10B, LRRC20, LRRC3, LRRC47, LRRC63, LRRFIP2, LRRN4CL, LSM10, LSM4, LSS, LTN1, LY6G5B, LYG2, LYPLA1, LYPLAL1, LZTS2, MAFG, MAGI3, MAN2A1, MAOB, MAP3K8, MAP6D1, MAPK14, MAPK8, MARCHF7, MARCKS, MARCO, MARF1, MARVELD3, MAT1A, MBLAC2, MBNL2, MC2R, MC4R, MCC, MCHR1, MCL1, MCRIP1, MED11, MED9, MEF2A, MEN1, METAP1, MFAP2, MFAP3, MFN1, MFSD8, MGAT1, MGAT4B, MIA3, MICU2, MID1, MIER1, MIS18BP1, MLX, MMP1, MMP16, MMP19, MMP2, MMP20, MOB3B, MOB3C, MOB4, MOCS1, MORC3, MPV17L, MRM2, MROH6, MRPL14, MRPL20, MRPL34, MRPL49, MRPL51, MRPL53, MRPS33, MRS2, MRTFB, MSANTD4, MSMO1, MSN, MSR1, MSTN, MTCH2, MTERF4, MTHFS, MTIF3, MTMR10, MTMR3, MTMR4, MTRF1L, MTUS2, MYD88, MYL1, MYLK2, MYO18A, MYO1C, MYO1D, MYOC, MYOT, MYOZ3, N4BP2L1, NAA15, NAA50, NAALADL1, NAB1, NACC1, NAE1, NAGLU, NAGPA, NAP1L5, NAPB, NAV1, NCALD, NCBP1, NCDN, NCMAP, NCOA4, NDE1, NDEL1, NDP, NDRG3, NDRG4, NDUFA11, NDUFAF4, NDUFB5, NEMP1, NEUROD1, NEUROD6, NFASC, NFE2L1, NGFR, NHERF1, NHERF4, NHLRC3, NIP7, NIPSNAP3A, NKAPL, NKX2-5, NLGN2, NLRX1, NME7, NOB1, NOD2, NOL10, NOL11, NOL6, NOP10, NOP16, NPC2, NPM3, NR1I2, NR2C2AP, NRAS, NRBP2, NRIP3, NRP1, NRROS, NRSN2, NRXN2, NSF, NSMCE1, NSUN3, NSUN4, NSUN6, NTAQ1, NTPCR, NUCB1, NUDCD3, NUDT3, NUDT7, NUDT9, NUMBL, NUP43, NUP58, NXPE4, OAZ2, OCIAD2, ONECUT1, OPALIN, OR12D2, OS9, OSBPL11, OSTF1, OTUB2, OTULIN, OXCT1, OXLD1, OXR1, P2RY12, P2RY14, P3H2, PABPC5, PABPN1, PACSIN1, PAIP1, PAK6, PALM2AKAP2, PAOX, PAPOLA, PAQR3, PARG, PARP11, PATL1, PC, PCBP1, PCDHA13, PCDHGC3, PCMTD1, PCMTD2, PCNX2, PCP4L1, PDCD4, PDGFRA, PDIA6, PDLIM2, PDXDC1, PDZK1IP1, PEA15, PEAR1, PENK, PEX10, PEX11B, PEX14, PEX19, PFKFB2, PGAP3, PGAP4, PGM2, PGM3, PGM5, PGPEP1, PGRMC1, PGS1, PHACTR4, PHC1, PHC2, PHETA2, PHF1, PHF12, PHF20, PHF7, PHKB, PHKG1, PHYHIP, PI16, PI4K2A, PIGN, PIK3CG, PILRA, PINK1, PIP4K2A, PKD2L1, PKLR, PLA2G12A, PLA2G15, PLA2G2F, PLA2G4F, PLA2R1, PLAAT1, PLBD2, PLEKHA5, PLEKHB1, PLEKHB2, PLEKHJ1, PLIN1, PLN, PLPP6, PMM1, PMP2, PMS1, PNMA2, PNMA8A, PNO1, POGK, POGZ, POLA2, POLDIP3, POLE3, POLR1B, POLR1C, POLR1D, POLR3A, POLR3GL, POLR3H, POMK, POMP, POP5, POU6F2, PPARGC1A, PPFIBP2, PPIP5K1, PPM1K, PPP1CC, PPP1R15B, PPP1R16B, PPP1R35, PPP1R3C, PPP1R3F, PPP1R8, PPP2R5B, PPP2R5D, PPP6R3, PPT2, PRDX6, PRELID2, PRICKLE1, PRKAA1, PRKAB1, PRKAR2B, PRKCH, PRLR, PRMT2, PRND, PRNP, PRP4K, PRPF19, PRPF38A, PRR3, PRRT1, PRSS37, PRSS54, PRSS8, PRUNE2, PSAT1, PSEN1, PSME4, PSPH, PSTPIP2, PTAFR, PTGDR, PTGER2, PTPA, PTPN5, PTPRZ1, PUS7, RAB11FIP2, RAB15, RAB1A, RAB29, RAB2B, RAB3C, RAB40C, RAB6A, RAB6B, RAB8A, RAB8B, RABEP1, RABGAP1, RABL3, RAD1, RAD21, RAD51, RAD51B, RAD51D, RAE1, RAG2, RALGAPA1, RALGAPB, RANBP1, RANBP17, RANBP3, RANBP9, RAP1B, RAP2A, RAP2B, RAPGEF2, RASD2, RASEF, RASSF5, RB1, RBL1, RBM11, RBM12, RBM14, RBM17, RBM7, RBMS1, RBX1, RCAN3, RCVRN, RDH13, REEP1, REEP5, REG3G, RER1, RERG, RFWD3, RFX7, RGS16, RHBDD1, RHCG, RHOB, RHOBTB1, RHOG, RIC3, RIMS2, RIN2, RIOK3, RIPK3, RIPK4, RIT1, RMND5A, RNF10, RNF13, RNF144B, RNF149, RNF183, RNF185, RNF19A, RNF19B, RNF20, RNF220, RNF34, RNFT1, RP2, RPL15, RPRD1A, RPS26, RPS6KA4, RRM2, RRN3, RSPRY1, RSRC2, RSRP1, RUNDC3B, RXRB, S100A14, S100A3, S1PR3, SAC3D1, SAMD8, SAP18, SAP30BP, SARM1, SART1, SASH3, SASS6, SAT1, SBF2, SC5D, SCAMP4, SCAMP5, SCN2A, SCN4B, SCO1, SCOC, SCRN1, SCRN2, SCYL3, SDAD1, SDR9C7, SEC24A, SEH1L, SELENON, SENP5, SENP6, SEPTIN1, SERINC3, SERPINA5, SERPINA6, SERPINB4, SERPINB5, SERPINE1, SESN1, SETMAR, SEZ6, SF1, SF3B1, SF3B2, SF3B3, SFRP1, SFXN4, SGCE, SGPL1, SGSM3, SH2D3C, SH2D6, SH3BGRL, SH3BP5L, SH3GL2, SHD, SHISA2, SIAH1, SIGMAR1, SIRAL2, SIRPA, SIRPB1, SIRT4, SIX1, SKOR2, SLA, SLA2, SLAMF7, SLC11A2, SLC13A2, SLC16A5, SLC1A3, SLC1A4, SLC1A5, SLC20A1, SLC22A3, SLC25A17, SLC25A25, SLC25A31, SLC25A34, SLC26A11, SLC26A8, SLC2A1, SLC2A3, SLC31A1, SLC35A5, SLC35B2, SLC35E2B, SLC35E3, SLC35F5, SLC38A10, SLC38A2, SLC38A4, SLC39A14, SLC46A1, SLC4A1, SLC4A7, SLC5A8, SLC6A2, SLC6A7, SLC7A6, SLC7A7, SLC9A6, SLC9A9, SLCO1A2, SLTM, SMAD1, SMAD9, SMAGP, SMARCA5, SMARCB1, SMG7, SMG8, SMPDL3A, SMYD1, SNAP23, SNAPC1, SNAPC5, SNF8, SNRPF, SNTA1, SNX10, SNX12, SNX16, SNX20, SNX22, SNX24, SOCS4, SOCS5, SORBS2, SORL1, SOSTDC1, SP7, SPART, SPATA2, SPATS2, SPG21, SPOCK2, SPRED1, SPRR3, SPSB3, SRP68, SRPRB, SRSF2, SRSF6, SSB, SSR1, ST13, ST6GAL2, STAR, STARD13, STAT3, STC1, STK26, STK36, STMN3, STOM, STON1, STT3A, STT3B, STXBP1, SULT1E1, SUMO3, SUPT4H1, SUPV3L1, SURF6, SUV39H1, SVOP, SWAP70, SYNDIG1, SYNDIG1L, SYNE2, SYNGR2, SYNPR, SYT11, SYT13, SYT4, SYTL3, TACC2, TAF9, TALDO1, TARBP2, TAT, TBC1D14, TBC1D20, TBC1D8, TBCC, TCF23, TCHP, TCL1B, TCN2, TDG, TEAD3, TECTB, TEX261, TFAP4, TGFB3, TGFBRAP1, TGM2, THAP11, THAP2, THAP5, THBD, THEM6, THEMIS, THNSL2, THOC5, THSD4, THUMPD2, TIAM1, TIGAR, TIMCC, TIMM17A, TIMM17B, TIMM8A, TIPE1, TLCD5, TLR4, TM4SF4, TM7SF3, TM9SF4, TMBIM6, TMC7, TMED9, TMEM107, TMEM120B, TMEM129, TMEM141, TMEM147, TMEM158, TMEM161A, TMEM163, TMEM167B, TMEM169, TMEM184A, TMEM186, TMEM215, TMEM216, TMEM218, TMEM231, TMEM250, TMEM38A, TMEM41A, TMEM41B, TMEM44, TMEM45A, TMEM50B, TMEM68, TMEM81, TMEM9B, TMX4, TNC, TNF, TNFAIP8, TNFRSF4, TNFSF13, TNKS2, TNS4, TOLLIP, TOM1L1, TOM1L2, TOPORS, TOR1AIP2, TOR2A, TOR3A, TP53BP1, TP53I13, TPD52, TPM3, TPM4, TRAF3IP3, TRAK1, TRANK1, TRAPPC10, TRAPPC11, TRAPPC2L, TRAPPC3, TRARG1, TRAT1, TRERF1, TRIB1, TRIB2, TRIB3, TRIM2, TRIM46, TRIM47, TRIM52, TRIM63, TRIO, TRMT5, TRMT61A, TRPA1, TRPS1, TSC22D4, TSEN2, TSNAX, TSPAN7, TSPYL1, TSPYL4, TTC14, TTC22, TTC3, TTC39C, TTC9, TTLL4, TTYH2, TULP3, TUT4, TUT7, TWSG1, TXNL4B, UBA2, UBE2B, UBE2G1, UBE2V1, UBE2V2, UBE2W, UBE3D, UBL3, UBR7, UBTD1, UBXN2A, UCK1, UFD1, UGT2B10, UGT3A1, UHRF1, ULK2, UNC13B, UNC13D, UNC45B, UPK1A, UQCC2, URB1, USH2A, USP19, USP20, USP22, USP3, USP33, USP38, USP40, USP46, UTP20, UTP6, VAMP3, VDAC1, VIPR1, VMA12, VMA22, VMAC, VMP1, VPS26A, VPS26B, VPS37A, VPS4B, VPS54, VPS72, VPS9D1, VTA1, VWA3B, WDR3, WDR43, WDR44, WDR45B, WDR48, WDR70, WFIKKN2, WIF1, WNK1, WNT16, WNT2, WT1, WTAP, WWTR1, XIRP1, XRRA1, YAF2, YEATS2, YES1, YIPF6, YIPF7, YRDC, YTHDF3, YWHAB, YWHAE, ZBTB1, ZBTB21, ZBTB43, ZBTB6, ZC3H10, ZC3H15, ZC3H7A, ZC3H8, ZC4H2, ZCCHC17, ZCCHC7, ZCWPW1, ZDHHC13, ZDHHC16, ZDHHC21, ZFAND2A, ZFAND3, ZFP36L1, ZMYM5, ZMYND11, ZNF177, ZNF215, ZNF263, ZNF266, ZNF286A, ZNF317, ZNF341, ZNF383, ZNF408, ZNF45, ZNF48, ZNF500, ZNF502, ZNF512, ZNF541, ZNF644, ZNF655, ZNF677, ZNF75A, ZNRF1, ZRANB1, ZSCAN2, ZYX

Column: pone.0249406.s001.xlsx-2285c-Unnamed_2
Genes (1851): AACS, ABAT, ABCA3, ABCB8, ABCC3, ABCG4, ABHD11, ABHD17A, ABHD5, ABHD6, ABHD8, ABI3BP, ABR, ACAA2, ACADS, ACIN1, ACO1, ACOT11, ACOX2, ACSBG1, ACSM1, ACTR1A, ACTR2, ADAM19, ADAM23, ADAM8, ADAMTS2, ADCY6, ADCY7, ADCYAP1R1, ADD2, ADGRB3, ADGRD1, ADI1, ADIPOR2, ADORA1, ADPRS, ADRA1A, ADRB3, AFAP1L2, AFMID, AGGF1, AGK, AGO4, AGPAT1, AGPAT4, AHCYL2, AK3, AKAP10, AKAP8, AKR1B1, AKT1S1, ALDH7A1, ALDH9A1, ALG12, ALKBH1, ALKBH2, ALPK1, AMD1, AMDHD2, AMIGO1, AMOTL1, AMOTL2, AMPD2, ANAPC13, ANGPTL4, ANGPTL7, ANKH, ANKIB1, ANKLE2, ANKRD1, ANKRD16, ANKRD40, ANKRD46, ANKRD49, ANKS3, ANXA11, AOC3, AP1B1, AP1G2, AP1M1, AP3M1, AP3S2, APBA2, APBB1, APH1A, APLNR, APOL3, APOLD1, APPL2, AQP1, AQP2, AQP3, AQP4, AREL1, ARF5, ARFGAP2, ARFGAP3, ARFRP1, ARHGAP1, ARHGAP24, ARHGEF19, ARHGEF26, ARHGEF40, ARL11, ARL16, ARMC1, ARMC6, ARMC7, ARMCX3, ARMH3, ARPP21, ARRB1, ARRB2, ARRDC2, ASAP1, ASB3, ASB6, ASH1L, ASPH, ATF6, ATF6B, ATG13, ATG4B, ATG7, ATL1, ATP1A2, ATP1B3, ATP1B4, ATP2B3, ATP6AP1, ATP6V0A2, ATP6V0B, ATP6V0E2, ATP6V1A, ATP6V1E1, ATXN7L3B, AURKB, AVEN, AZGP1, B3GALNT2, B3GALT4, B3GLCT, B3GNT3, B4GALT1, B9D2, BACE1, BAHCC1, BAIAP2L1, BAMBI, BAZ1B, BBOF1, BBX, BCAS4, BCAT2, BCKDK, BCL2L1, BCL2L2, BET1L, BEX3, BFAR, BGN, BHLHE40, BHLHE41, BLOC1S5, BLVRA, BNIP1, BORCS8, BRF2, BSPRY, BTBD6, BTC, BTG2, BUD13, C1QTNF1, C1QTNF6, C1orf122, C20orf96, C2CD2L, C2CD5, C5AR2, C6, C6orf89, C8B, C9orf50, CA5B, CACNA1S, CACNG1, CACNG3, CADPS2, CALCOCO1, CALCOCO2, CALHM2, CALHM4, CALU, CAMK2A, CAMKK1, CAMKV, CAMSAP2, CANX, CAP1, CAPN11, CAPN2, CAPN5, CAPS, CAPZA1, CARD11, CARNS1, CASC3, CASKIN2, CASP9, CASQ2, CAST, CATSPERT, CBFA2T2, CBLN2, CBR4, CBX6, CCAR2, CCDC102A, CCDC117, CCDC126, CCDC137, CCDC157, CCDC186, CCDC28B, CCDC3, CCDC85C, CCDC88C, CCDC97, CCDC9B, CCL22, CCL24, CCL4, CCL8, CCN1, CCN5, CCNG1, CCNG2, CCNI, CCR4, CCR7, CCR9, CD151, CD164, CD1A, CD37, CD46, CD47, CD69, CD82, CD93, CD99, CDC25B, CDC25C, CDC40, CDC42EP1, CDC42EP4, CDC42SE1, CDC42SE2, CDCA7, CDCA8, CDH15, CDH23, CDK10, CDK18, CDK2AP1, CDK3, CDKL1, CDKN1A, CDKN2AIP, CDKN2B, CDNF, CDR2, CDS2, CDV3, CDX1, CELF3, CEND1, CENPL, CENPQ, CERS3, CERS4, CGREF1, CHAC1, CHD2, CHD3, CHKA, CHMP1A, CHMP3, CHMP6, CHMP7, CHRM4, CHRNA1, CHRNB1, CHST10, CHST14, CHTF8, CIAO1, CIAO3, CIBAR2, CIDEB, CILP2, CINP, CIPC, CIRBP, CKAP2L, CLDN12, CLDN2, CLEC1A, CLHC1, CLIC2, CLIC3, CLP1, CLPTM1L, CLYBL, CMPK2, CMTM4, CMTM6, CNDP1, CNEP1R1, CNGA3, CNGB1, CNIH1, CNKSR2, CNOT3, CNOT6, CNPY4, CNR2, COA5, COBL, COL18A1, COL2A1, COL6A2, COL6A6, COLGALT1, COPS3, COPS7B, COQ7, COQ9, CORO2A, CORO6, COX10, COX19, CPAMD8, CPEB4, CPNE6, CPO, CPOX, CPT1B, CPTP, CREB3L2, CREB3L3, CREBL2, CRHR2, CRLS1, CRP, CRTC2, CRYL1, CS, CSF1R, CSF2, CSMD1, CSNK1D, CSNK1G1, CSNK1G3, CSPG4, CSTF1, CSTF2, CTBP2, CTC1, CTDSP2, CTNNB1, CTNS, CTSF, CTTNBP2NL, CUEDC1, CUL9, CXCL10, CXCL12, CXCL2, CXCR6, CYB561, CYB561A3, CYB5R3, CYP19A1, CYP2C18, CYP39A1, CYP4F2, CYP51A1, D2HGDH, DAD1, DAGLB, DAP, DAPK3, DAZL, DBH, DBNL, DCAF15, DCK, DCLK1, DCP1A, DCSTAMP, DCTN3, DCXR, DDHD2, DDIT4L, DDN, DDO, DDX19A, DDX3X, DDX52, DECR2, DEDD2, DENND2A, DES, DFFB, DGAT2, DGKB, DGKD, DGKE, DHCR24, DHCR7, DHRS7B, DHX38, DIAPH3, DIP2B, DIPK1C, DKC1, DKK2, DKK3, DLG3, DLL4, DMP1, DMRTC2, DNAH11, DNAJB1, DNAJC11, DNAJC16, DNAJC18, DNAJC27, DNAJC30, DNAJC5B, DNAJC6, DNALI1, DOCK1, DOCK9, DOK4, DOK5, DOLPP1, DPAGT1, DPF2, DPH2, DPH3, DPP8, DPY19L1, DPY19L4, DPYSL5, DRC4, DRD1, DSG1, DTNA, DTNBP1, DUS1L, DUS2, DUSP18, DUSP2, DUSP26, DUSP3, DUSP6, DXO, DYNC1I1, DYNLL2, E2F6, EAF2, EAPP, EDC4, EDEM1, EDNRA, EEIG1, EFS, EGLN3, EI24, EIF2B1, EIPR1, ELMOD2, ELOF1, ELOVL5, ELP3, EMC10, EMCN, EME1, EMID1, EML2, ENDOD1, ENDOU, ENPP4, ENSA, ENTPD6, ENTREP1, EPB41L5, EPC2, EPHX3, EPM2A, ERAL1, ERCC2, ERH, ERICH4, ESRP1, ESRRB, ESYT1, ETV5, EVC2, EXOC3, EXOC6, EXOC7, EXOSC2, EXOSC3, F11R, F13A1, F8, F9, FA2H, FABP3, FADS2, FAM117A, FAM117B, FAM162B, FAM167A, FAM168B, FAM3A, FANCC, FAR1, FAR2, FARP1, FARP2, FAS, FBF1, FBH1, FBN1, FBXL14, FBXL16, FBXO10, FBXO36, FBXO39, FBXO7, FBXW9, FCRL1, FDFT1, FEM1A, FGD5, FGF11, FGF13, FGF18, FGF2, FGF20, FGF9, FGFR4, FHL1, FIBIN, FITM2, FKBP5, FKRP, FLCN, FLII, FMO2, FMO5, FNDC4, FOSL2, FOXJ1, FOXO4, FRMD6, FRMD8, FRRS1, FRZB, FSTL3, FTO, FUT1, FUZ, FXYD6, FZD3, G6PC1, GABARAPL1, GABRB3, GABRP, GAD1, GADL1, GAN, GAS7, GATA2, GATA5, GATAD2A, GATB, GATD1, GCN1, GDAP1, GDI1, GDPD5, GFM2, GFOD2, GGA1, GGA3, GGT6, GHITM, GIGYF2, GIMAP1, GINS1, GJA1, GJB2, GJB3, GJB4, GLA, GLUL, GLYR1, GNAI2, GNB4, GNG10, GNG4, GNG7, GNPNAT1, GOLGA1, GOLGA7B, GOLM2, GOLPH3, GORAB, GP2, GPC1, GPN1, GPR17, GPR37L1, GPR52, GPR62, GPR68, GPR85, GRB7, GRIA2, GRINA, GRN, GRPEL2, GSTM1, GTF2F2, GTF2H4, GTF3C2, GTPBP1, GTPBP2, GTPBP3, GUCA1B, GUCY2F, GUK1, GYPC, GZMA, H1-3, H2BC21, HABP2, HAND1, HAPLN3, HAUS5, HCFC2, HDAC1, HDAC5, HDAC7, HDAC8, HEATR1, HEATR3, HEATR6, HEMK2, HEPACAM, HES2, HEYL, HIF1AN, HIF3A, HIP1R, HLA-DQA1, HLCS, HM13, HMBS, HMG20A, HMGA1, HMOX2, HNRNPD, HNRNPH3, HNRNPLL, HNRNPUL1, HOOK2, HOXB4, HP1BP3, HPCAL1, HPCAL4, HR, HSD11B1L, HSF1, HSPA4, HTR4, HTT, IARS2, ID3, IFFO1, IFI27, IFNAR2, IFT54, IGF2, IGFBPL1, IKZF2, IL12RB1, IL16, IL1RN, IL22RA1, IL2RA, IL34, IL36RN, IL6R, ILDR2, IMMP1L, IMP4, IMPA1, INPP5D, INSL3, INTS3, INTS4, INVS, IPO11, IQGAP1, IRAG1, IRAK1, IRF1, IRF8, ISG20L2, ISL2, ITFG1, ITGAD, ITGB1, ITK, ITM2C, IVD, IVL, JAGN1, JAM3, JMJD7, JOSD1, JPT1, JUP, KANK4, KAT7, KBTBD2, KBTBD4, KCNB1, KCNC4, KCNE4, KCNF1, KCNH6, KCNIP2, KCNJ11, KCNJ14, KCNJ2, KCNK7, KCNMB1, KCNN4, KCNT1, KCTD10, KCTD11, KCTD18, KCTD7, KCTD9, KDELR3, KDM1B, KDM5C, KEAP1, KHNYN, KIAA1143, KIAA1549, KIF20A, KIF3B, KIF3C, KIFBP, KLF1, KLF10, KLF6, KLF7, KLHDC8B, KLHL17, KLHL18, KLHL21, KLHL33, KLHL40, KLK10, KMT5A, KNOP1, KRI1, KRT23, KRT4, KRT71, KRT85, KRTAP24-1, KYAT1, L1CAM, LAD1, LAMA5, LAMP2, LARGE2, LARS2, LAT, LAT2, LBH, LBP, LCORL, LDLR, LENG8, LEP, LEPROTL1, LGALS3BP, LGALSL, LHFPL2, LHFPL4, LIAS, LIF, LIMK2, LIN7C, LIPA, LIX1, LMAN2, LMAN2L, LMO4, LMOD3, LMTK2, LNP1, LNX2, LOXL2, LRATD1, LRG1, LRIG2, LRRC10, LRRC10B, LRRC25, LRRC47, LRRC57, LRRC71, LSS, LTBP3, LY6E, LY6K, LYPD1, LYPLA1, LZTS3, MAB21L4, MAD1L1, MAD2L1BP, MAFF, MAGI3, MAGT1, MAMSTR, MANBA, MANF, MAP2K3, MAP2K4, MAP3K12, MAP3K14, MAP3K6, MAP3K8, MAPK14, MAPK3, MAPK8, MAPK8IP1, MAPK8IP2, MAPK8IP3, MAPKAP1, MAPRE3, MARCHF7, MARCHF8, MASP2, MAT1A, MATR3, MBP, MC2R, MCAT, MCC, MCFD2, MCL1, MCM2, MED19, MED4, MEF2A, MEGF10, MESD, METAP1, METTL14, MFAP3, MFAP4, MFSD1, MGAT1, MGAT5B, MGST2, MIA3, MICALL1, MICOS13, MICU1, MIEF1, MIER1, MIGA2, MKS1, MLEC, MLPH, MLST8, MMP16, MMP19, MMP2, MMP25, MOCS1, MOGAT2, MON1A, MON1B, MOSPD1, MOSPD2, MPDU1, MPDZ, MPP2, MPRIP, MPST, MPZ, MRAP, MRAP2, MRAS, MRM2, MRPL14, MRPL27, MRPL51, MRPL54, MRPL58, MRPS21, MRS2, MRTFB, MS4A14, MSC, MSN, MSR1, MSTN, MT1E, MTA2, MTDH, MTFR2, MTG2, MTMR2, MTMR3, MTMR4, MTMR6, MTMR9, MTPAP, MTTP, MUC1, MUL1, MUS81, MUSK, MVD, MXD1, MXD3, MXI1, MXRA8, MYADML2, MYD88, MYH14, MYL4, MYMK, MYO18A, MYO1C, MYO1D, MYOC, MYOD1, MYOM1, MYOZ3, NAA15, NAA30, NAB1, NACC1, NAGLU, NAP1L5, NAPA, NAPB, NAPG, NAT9, NCBP2, NCK2, NCKAP1L, NCR1, NDE1, NDRG3, NDRG4, NDST1, NDUFS1, NECTIN4, NEDD9, NEIL1, NEU3, NEURL2, NFAM1, NFATC3, NFE2L1, NFKB1, NFKBIL1, NGFR, NHERF4, NHLRC2, NIF3L1, NIFK, NIP7, NIPSNAP1, NKAPL, NKIRAS1, NLGN2, NLGN3, NLRP3, NLRP6, NLRX1, NME3, NNAT, NOD2, NONO, NOXA1, NPC2, NPLOC4, NPTX1, NPTX2, NPY2R, NR1I2, NR5A1, NRAS, NRBP2, NRSN2, NSG2, NSUN3, NSUN6, NT5C2, NT5M, NTNG2, NTRK2, NTSR2, NUDCD1, NUDCD3, NUDT16, NUDT7, NUDT9, NUMA1, NUP155, NUP58, NUP88, NXN, NXNL2, OASL, OBI1, OBSL1, OCRL, ODC1, OGDH, OGDHL, OGFOD2, OGT, OPALIN, ORAI3, ORC5, ORMDL2, OSBP2, OSBPL2, OSTM1, OTUB2, OTUD4, OVOL1, OXA1L, P4HA2, PACRGL, PACSIN1, PAK6, PALM2AKAP2, PAOX, PAQR3, PARD6G, PARG, PARP11, PARP16, PATL1, PATZ1, PC, PCDH1, PCDHGC3, PCED1A, PCED1B, PCF11, PCGF2, PCMTD1, PCMTD2, PDCD7, PDE4B, PDE6G, PDGFA, PDGFB, PDGFRA, PDK2, PDK4, PDRG1, PDSS2, PDZK1, PECAM1, PEDS1, PELI1, PEMT, PERP, PEX11A, PEX11G, PEX12, PFKFB2, PFKFB3, PGAM1, PGAP2, PGAP4, PGBD5, PGM2L1, PGM5, PGPEP1, PGRMC2, PHACTR1, PHACTR3, PHACTR4, PHC2, PHF13, PHF21A, PHF5A, PHKG1, PHLDB2, PHLDB3, PHYHIP, PHYKPL, PI16, PI4K2A, PIAS3, PID1, PIGN, PIGQ, PIGR, PIGU, PIK3IP1, PIK3R6, PILRA, PIMREG, PIN1, PINK1, PKLR, PKNOX1, PLA2G15, PLA2G2F, PLA2G4F, PLCB3, PLCD1, PLCE1, PLEKHB1, PLEKHF2, PLEKHG5, PLEKHH1, PLEKHM1, PLEKHM2, PLEKHO2, PLIN2, PLK1, PLK2, PLLP, PLPBP, PLPP7, PLS3, PLXDC1, PLXDC2, PLXNB2, PMEL, PMM2, PMP2, PNMA2, PNPLA1, PNRC2, POFUT2, POFUT4, POGK, POLD4, POLDIP3, POLL, POLR2J, POLR2K, POLR3A, POLR3GL, PON2, POU6F2, PPARGC1A, PPFIA1, PPFIA4, PPIE, PPIL4, PPIP5K1, PPM1G, PPM1H, PPM1M, PPP1R13L, PPP1R14C, PPP1R16B, PPP1R27, PPP1R35, PPP2R5A, PPP2R5D, PPP4R1, PPP6R1, PPP6R3, PRAF2, PRDM1, PRDX6, PRELID1, PRELP, PRKACB, PRKCD, PRKCH, PRKDC, PRMT2, PRND, PRPF18, PRPH2, PRR15L, PRR5, PRSS8, PRUNE1, PRUNE2, PSAPL1, PSEN1, PSMA4, PSMC3IP, PSMD9, PTAFR, PTDSS1, PTGFRN, PTGIS, PTGS1, PTP4A3, PTPN5, PTPN6, PTPN7, PTPN9, PTPRCAP, PTS, PTTG1IP, PUF60, PUS7, PUSL1, PXMP2, QPCT, QRSL1, QSOX1, RAB11FIP3, RAB15, RAB19, RAB24, RAB29, RAB33B, RAB35, RAB39B, RAB3A, RAB3B, RAB3GAP2, RAB3IL1, RAB3IP, RAB6A, RAB6B, RABEP1, RABEP2, RABGGTA, RABL2B, RAD1, RAD17, RAD51, RAD51AP1, RAD51D, RAD9B, RADIL, RALGAPA1, RALGAPB, RALY, RANBP2, RAP2B, RASD2, RASEF, RASGEF1C, RASSF1, RASSF5, RAX2, RBBP9, RBFA, RBM10, RBM14, RBM8A, RBPMS2, RBX1, RCAN3, RCC2, RCSD1, RDH13, RDH16, RDH8, RECQL4, RECQL5, REEP2, RELT, RER1, RERG, RETREG2, RETSAT, REV3L, RFC2, RFFL, RFT1, RFWD3, RFX1, RFX2, RFXANK, RGN, RGP1, RGR, RGS19, RHBDD1, RHBDD2, RHBG, RHOF, RHOG, RHOT2, RHOU, RIMS2, RIN1, RIOX2, RIPK4, RNASEH1, RND1, RNF111, RNF114, RNF128, RNF144B, RNF145, RNF157, RNF185, RNF207, RNF216, RNF4, RNF43, RNF44, RNF7, RNPS1, ROM1, ROR2, RPIA, RPL35, RPP25L, RPRD1B, RPRM, RPS6KC1, RPUSD1, RPUSD4, RRAGC, RRM2, RRM2B, RSAD2, RSPH10B, RSPO3, RSRC2, RSRP1, RTTN, RUSC2, RXRG, S100B, S1PR2, S1PR5, SAE1, SAG, SALL2, SAMD10, SAP130, SAP18, SAP30L, SART1, SART3, SAT1, SATB1, SBDS, SBNO2, SCAMP5, SCARB1, SCD5, SCN4B, SCN8A, SCO1, SCPEP1, SCRN1, SCRN3, SEC16B, SEC31B, SECTM1, SELE, SELENON, SELENOS, SELENOT, SEMA4D, SEMA4F, SEMA4G, SEMA5B, SEMA6A, SENP5, SERPINA5, SERPINB4, SERPINE1, SERPINH1, SESN1, SETMAR, SF1, SF3B5, SFRP1, SFTPA1, SFXN1, SFXN3, SFXN4, SGCA, SGCB, SGO1, SGSM1, SGTA, SH2B3, SH2D4A, SH3BP5L, SH3GL1, SHARPIN, SHCBP1, SHISA5, SHKBP1, SHMT1, SHTN1, SIGMAR1, SIK2, SIPA1L2, SIRAL2, SIRPA, SIRT7, SIX6, SKAP2, SLA2, SLBP, SLC12A5, SLC12A7, SLC12A8, SLC13A3, SLC17A2, SLC19A1, SLC1A3, SLC1A4, SLC22A7, SLC25A25, SLC25A26, SLC25A30, SLC25A35, SLC25A44, SLC25A48, SLC25A51, SLC26A11, SLC28A3, SLC29A1, SLC29A2, SLC2A1, SLC2A11, SLC2A3, SLC2A4RG, SLC35A5, SLC35F5, SLC37A1, SLC37A3, SLC37A4, SLC38A10, SLC38A12, SLC38A2, SLC38A3, SLC38A7, SLC39A14, SLC39A9, SLC40A1, SLC43A3, SLC44A2, SLC48A1, SLC4A11, SLC52A1, SLC52A3, SLC5A12, SLC60A1, SLC6A14, SLC6A15, SLC6A7, SLC71A1, SLC7A14, SLC7A6, SLC7A7, SLC7A8, SLC9A6, SLC9A9, SLCO2B1, SLTM, SMAD4, SMAD5, SMAP2, SMARCB1, SMG5, SMG7, SMO, SMOC1, SMPD4, SMYD1, SMYD5, SNAI1, SNAI2, SNAP29, SNAPC4, SNF8, SNORC, SNRNP200, SNU13, SNX11, SNX12, SNX15, SNX5, SNX7, SOCS2, SOCS5, SORL1, SPAG7, SPARC, SPATA20, SPATA2L, SPIN1, SPN, SPOCK2, SPOP, SPRED1, SPSB4, SRD5A1, SREK1, SRP72, SRSF6, SRXN1, ST14, ST3GAL1, ST3GAL6, ST6GAL2, STAB1, STAC, STAP1, STAP2, STARD13, STARD5, STARD7, STAT1, STK33, STK38L, STMN2, STMN3, STPG1, STRAP, STRIP1, STX5, STXBP1, SULT1C4, SULT4A1, SUMF2, SUMO3, SUPV3L1, SV2A, SV2B, SVIL, SYK, SYNC, SYNDIG1, SYNGAP1, SYNJ1, SYT11, SYT3, SYTL2, TAL1, TANGO6, TAPBPL, TAT, TAX1BP3, TBC1D1, TBC1D10C, TBC1D14, TBC1D17, TBC1D20, TBC1D9B, TBCC, TCEAL1, TCF20, TCF7, TCHHL1, TCP11, TCP11L2, TCTA, TEAD2, TEK, TENT4A, TEX101, TEX261, TFAP2A, TFB1M, TFE3, TGFB2, TGFB3, TGFBR2, TGFBRAP1, TGM2, THAP11, THAP2, THAP4, THEM6, THEMIS, THOP1, TIMCC, TIMM22, TIMP4, TIPE1, TKTL1, TLCD2, TLCD5, TLE3, TLK2, TLNRD1, TM6SF2, TM7SF2, TM7SF3, TM9SF4, TMBIM1, TMBIM6, TMED1, TMED9, TMEM101, TMEM109, TMEM11, TMEM125, TMEM130, TMEM138, TMEM139, TMEM141, TMEM143, TMEM150A, TMEM150C, TMEM161A, TMEM161B, TMEM167A, TMEM169, TMEM17, TMEM170A, TMEM177, TMEM182, TMEM185A, TMEM186, TMEM215, TMEM219, TMEM222, TMEM229B, TMEM237, TMEM25, TMEM37, TMEM38A, TMEM42, TMEM43, TMEM44, TMEM51, TMEM63A, TMEM8B, TMEM97, TMX3, TNFRSF4, TNFSF14, TNFSF18, TNFSF8, TNFSF9, TNK2, TNN, TNRC18, TNS3, TNS4, TOB2, TOLLIP, TOM1L2, TOP3A, TOR1B, TP53, TPM2, TPRG1L, TRAF1, TRAF4, TRAPPC10, TRAPPC6A, TRAPPC6B, TREM1, TRIB1, TRIM11, TRIM25, TRIM32, TRIM55, TRIM9, TRMT61A, TRMU, TRPV4, TRUB2, TSLIG1, TSPAN11, TSPAN15, TSPAN17, TSPAN3, TSPYL4, TSR2, TTC22, TTC7B, TTC9, TTC9C, TTI1, TTLL11, TTLL3, TTYH2, TUBAL3, TUFM, TULP3, TWSG1, TXNRD1, TXNRD3, TYK2, UBA5, UBA6, UBAC1, UBAP1, UBE2F, UBE2M, UBE2O, UBE2V2, UBE2W, UBE2Z, UBN2, UBOX5, UCP2, UGT3A1, UHRF1, ULK2, UNC93A, UNG, UPB1, URM1, UROS, USP20, USP22, USP3, USP30, USP39, USP40, USP46, UTP11, UTP23, VAT1, VAT1L, VCF1, VEGFB, VEGFD, VEZF1, VIPR1, VMA12, VMAC, VPS18, VPS26B, VPS26C, VPS4A, VPS4B, VPS54, VPS9D1, VRK3, VSTM1, VSTM2A, VSTM4, VWA1, WAPL, WASF2, WASL, WBP2NL, WDFY1, WDR1, WDR48, WDR81, WFIKKN2, WHAMM, WIPF3, WIZ, WLS, WNK1, WRAP73, WSB2, WWTR1, XRCC2, YBX3, YEATS2, YES1, YIPF2, YIPF6, YIPF7, YLPM1, YPEL1, YTHDF1, YTHDF3, ZAP70, ZC3H10, ZC3H12A, ZC3H18, ZC4H2, ZDHHC13, ZDHHC14, ZDHHC3, ZDHHC5, ZDHHC8, ZFAND2A, ZFAND3, ZFR, ZFX, ZHX1, ZMAT5, ZMYND11, ZMYND19, ZNF135, ZNF174, ZNF226, ZNF236, ZNF286A, ZNF3, ZNF317, ZNF34, ZNF341, ZNF35, ZNF362, ZNF383, ZNF408, ZNF45, ZNF483, ZNF500, ZNF502, ZNF512, ZNF526, ZNF583, ZNF740, ZNF76, ZNF821, ZNHIT3, ZSCAN2, ZWILCH, ZXDC, ZYG11B

Column: pone.0249406.s001.xlsx-2285i-Unnamed_1
Genes (445): AARD, ABI2, ABR, ACP2, ACTL6B, ACYP1, ADGRL2, ADRB3, AEBP2, AGK, AGPAT5, AKAP8, AKT1, ALDH18A1, AMT, ANAPC13, ANKIB1, ANKRA2, ANKRD10, ANKRD13C, ANKS1A, ANOS1, ANP32A, AOC3, APOA1, ARF6, ARFGAP3, ARHGAP12, ARHGEF3, ARL6IP5, ARMCX3, ARRDC4, ASB2, ATG4C, ATP6V1A, ATXN7L3, B4GALT1, BAZ1B, BCOR, BET1L, BTNL2, C17orf67, C8G, CA13, CA8, CAB39, CADM3, CALCOCO1, CAMSAP1, CASP9, CBFB, CBX6, CCDC117, CCDC85A, CCDC90B, CCDC91, CCN1, CDC40, CDCA8, CDH15, CDH23, CDKN1C, CDKN2AIP, CDKN2D, CERS5, CETN2, CFI, CHCHD3, CHERP, CHP2, CHST1, CHST15, CIBAR2, CLDN11, CNDP1, CNN1, COIL, COQ8A, CORO2A, COX10, CPNE8, CPT2, CREG1, CRISPLD2, CRK, CTSC, CUL4B, CUX2, CXCL10, CXCL8, CYP19A1, CYP39A1, D2HGDH, DAGLB, DAP3, DCLK1, DENND10, DGKB, DHX36, DIP2B, DLGAP3, DNM2, DPF2, DPH1, DSCAM, DTNA, DUSP18, DUSP19, DYM, E2F6, ECHS1, EDEM1, EGLN3, EGR1, EGR4, EHMT1, EIF4A3, EIF5, EML4, ENPP4, EOGT, ERMN, ESS2, ESYT2, ETS2, F8, FAM162B, FBLN1, FBLN2, FBXO10, FBXO7, FCHO2, FCN2, FGB, FGD5, FGF2, FIBIN, FKBP5, FKRP, FOSB, FTO, FZD7, GABBR1, GALNT9, GARIN4, GATA4, GDF10, GFRA1, GIT2, GJC1, GNA15, GNPDA1, GOLM2, GPAM, GPAT2, GPR17, GPR171, GRK7, GRWD1, GTF2H5, GUCY1B1, H1-3, H1-4, H3-3A, HAND2, HCK, HELLS, HHEX, HLCS, HMGA1, HSDL1, HTR4, ID3, IFFO1, IFT46, IGF2, IGSF21, IL37, IMP3, IMPA1, INTS7, JAK1, JARID2, JUNB, KCNE4, KCNK1, KCTD1, KCTD10, KIAA0930, KIF9, KIT, KLC2, KLHL20, KLK10, KTN1, LACTB2, LDAF1, LHFPL2, LHFPL4, LIMD2, LIMK2, LOXL3, LRATD1, LRFN3, LRPAP1, LRRC71, LRSAM1, LYPLA1, LZTS3, MACO1, MARCHF8, MARVELD1, MCM3, MED26, MED6, MEF2A, MGRN1, MMP16, MOB1A, MOB3B, MRAS, MRTO4, MTA1, MTCH1, MTCH2, MTF1, MYBL1, MYF6, NAA50, NAB1, NCK2, NDUFB5, NDUFC2, NEIL2, NET1, NFE2L1, NIP7, NOL4, NPHP4, NRM, NSD3, NSUN6, NT5C2, NTF3, NUDT11, OGFOD1, OSTM1, OXT, PABIR1, PACRGL, PADI1, PAFAH2, PASK, PATZ1, PCDH8, PDHX, PDYN, PECAM1, PGBD5, PGD, PGPEP1, PHC2, PHF2, PHF5A, PHLDA1, PIAS3, PIK3IP1, PKN3, PLA2G15, PLA2G2F, PLCD3, PMP22, PNMA8A, PNPO, POFUT2, POLR3A, POLR3F, POMK, PPAN, PPIE, PPP2R2C, PRDM8, PRKAG3, PRKAR1A, PRMT1, PRMT2IP, PRND, PRPF18, PRR12, PRRT1, PRUNE2, PSEN1, PSRC1, PSTPIP2, PTAFR, PTBP1, PTCH1, PTGFRN, PTP4A3, PTPRG, PXMP4, RAB22A, RAB40C, RAD51B, RAD51D, RANBP1, RAP2A, RAP2B, RASA3, RASD2, RASEF, RASSF5, RBBP5, RBMS2, RCC2, RDH13, REEP1, REEP4, REPS1, RFC5, RFT1, RFX7, RGS5, RHBDL2, RPH3AL, RPL35, RRM2, RSAD2, SACM1L, SART1, SASH3, SCRN1, SEMA6D, SEPTIN7, SERPINB2, SFRP1, SHISA5, SIK2, SLC16A6, SLC17A7, SLC1A1, SLC25A38, SLC2A11, SLC38A12, SLC39A1, SLC43A3, SLC4A7, SLC6A15, SLC7A6, SLC9A6, SLC9A9, SLMAP, SMYD1, SNAI1, SNAPC5, SNRPD2, SNX18, SORL1, SPATA7, SPATS2, SPN, SPOCK2, SQLE, SRD5A1, SRSF6, ST13, ST7, STK3, SUPV3L1, SURF6, SYT13, TAF11, TAF4, TAMALIN, TBC1D14, TBC1D20, TCEANC2, TDG, TGFBR2, TGFBRAP1, THOC3, TIA1, TM7SF3, TMEM119, TMEM139, TMEM140, TMEM170A, TMEM178A, TMEM214, TMEM81, TMSB10, TMUB2, TMX4, TNFRSF1A, TNFSF13, TOR1AIP2, TOX2, TP53BP1, TRAPPC4, TRERF1, TRIAP1, TRIB2, TTC3, TTLL11, TTPAL, TUBAL3, TULP3, TXNL4B, TXNRD1, TXNRD3, UBE2W, UBE2Z, UBTD1, UCK1, UCN, UGT8, ULK2, UNC13D, UNG, USF1, USP20, USP30, VAMP1, VAT1L, VCL, VMA12, VMA21, VMAC, VPS50, VSX1, VTI1A, WDR75, WEE1, WTIP, YBX1, YTHDF3, ZAP70, ZIC2, ZMYND11, ZNF19, ZNF35, ZNF410, ZNF423, ZNF567, ZNF644
